Paper: PMC12538382
Gene lists read by software from the paper's tables and supplementary files (Rummagene). Names were converted to human gene symbols, whatever the organism studied; row order is not kept.

Column: chey084314.ww.pdf-1-Target
Genes (15): CCR7, PTPRC, FCGR1A, CD14, CD4, NCAM1, CD28, LAMP1, CD27, CCR3, CD19, CD38, FUT4, B3GAT1, IL7R
